Paper: PMC10642062
Source: Rummagene, which extracts columns of genes from supplementary tables. Genes are given as human symbols even where the study used another organism, and not in the table's order.

Column: 13020_2023_Article_852.nxml--Human_gene
Caption: process. Five differentially expressed mRNAs, namely Abcb1b, Ccl12, Birc5, Tlr4, and Ctsb, overlapped (Table **3**)  Differentially expressed genes regulated by BYHWDTLR4CCL2ABCB1BIRC5CTSB
Genes (5): BIRC5, CTSB, ABCB1, CCL2, TLR4
